Gene lists read by software from the paper's tables and supplementary files (Rummagene). Names were converted to human gene symbols, whatever the organism studied; row order is not kept.

Genes (238): ADAM22, ADAMTS13, ADAMTSL1, AHSG, AIF1L, ANGPT2, ANTXR1, ANTXR2, APOF, APOL1, ASB9, ATF6, B2M, B4GALT1, B4GALT6, BCHE, BMP1, BPNT2, BTD, C5, C6orf58, C7, C9, CA10, CA6, CACNA2D3, CBLN4, CCDC126, CCDC80, CCL15, CCL16, CCL18, CCN5, CD14, CD59, CD86, CDCP1, CDON, CELA1, CHGB, CHI3L1, CHIT1, CHRDL1, CHST15, CILP2, CLEC3B, CLEC4C, CLSTN3, CNDP1, COL10A1, COL13A1, COL18A1, COL28A1, COL6A3, COMP, CPLX2, CR2, CRP, CST3, CST6, CTSB, CTSV, CXCL9, DCTPP1, DEFA5, DKK3, DLK2, DNAJB12, DPT, DSC2, ECM1, EDAR, EFEMP1, EFNA2, EFNA5, EGFR, EHMT2, ENO3, ENPP5, EPHA2, EPHB2, EPHB4, EPO, ERBB3, ESM1, F10, F8, FABP4, FAP, FAS, FBLN5, FCMR, FCRL1, FCRL4, FGL1, FLRT2, FSTL3, FUT5, GAS1, GDF15, GHR, GM2A, GNPTG, GOLM1, GSN, H2BC21, H2BC26, HAVCR1, HEXB, HPGDS, HS6ST3, HSPA5, HSPB6, HTRA1, IGDCC4, IGFALS, IGFBP2, IGFBP3, IGFBP6, IGFLR1, IGLL1, IL15RA, IL18BP, IL1R2, IL22RA2, IL33R, INHBB, ITIH3, KDR, KIT, KLK3, KLKB1, LACRT, LILRA4, LMAN2, LRIG3, LRP10, LRP11, LRRTM2, LTBP4, MATN3, MATN4, MDGA2, MFAP5, MLN, MMP12, MMP19, MMP7, MRC1, MSMP, MSR1, NAGPA, NBL1, NDST1, NPPB, NPTXR, NPW, NRP2, NRXN3, NTRK2, PCDH10, PCDHGA10, PI3, PIP, PLA2G12B, PLAUR, PLG, PLXNB2, POSTN, PSAPL1, PTGDS, PTN, PTPRD, PTPRJ, PXDN, RBL2, REG1A, REG1B, REG3A, REG4, REN, RET, RNASE1, RNASE4, RNASE6, ROR2, RSPO1, RSPO4, S100A13, SAA1, SAA2, SCARF2, SELENOM, SELL, SELPLG, SEMA6B, SERPINA1, SERPINA11, SERPINA3, SERPINA4, SERPINB13, SET, SFRP1, SFRP4, SFTPD, SLIT2, SLPI, SMOC1, SMOC2, SPINK9, SPINT1, SPON1, SPON2, SPP1, STC1, SVEP1, TAGLN, TFF2, TFF3, THBS2, TIMP1, TIMP4, TMED10, TNFRSF11B, TNFRSF1A, TNFRSF1B, TNNT2, TNXB, TPPP2, TRA2B, TREM2, UNC5B, UNC5C, VEGFD, VIM, VWA2, VWC2, WFDC2
Column: 42003_2021_2289_MOESM4_ESM.xlsx-Supplementary_Data_1-GeneName
Caption: proteins in the protein model were chosen separately for predictions of all-cause mortality within **1**  Supplementary Data 1

Paper: PMC8213855
